Gene lists read by software from the paper's tables and supplementary files (Rummagene). Names were converted to human gene symbols, whatever the organism studied; row order is not kept.

Genes (121): RIPK2 LSM3 MOBP PPP3CA CLPTM1 PDE9A HDAC1 GTF2F1 CBLB NAT2 IGF2 APOD PBX2 HBA2 DUT CD34 PDGFRA RAC1 PEX19 FAS PSMD5 RBM3 PPP6C SMAD1 NCBP1 RAB3B VEGFD DLX4 FANCA BYSL HLA-DMB CD151 HIF1A XIAP BAK1 ATF3 ITPA LUM MAFG NF2 SERPINB3 IFIT1 PROS1 GP1BA SLC25A6 PEX14 ITPK1 NR3C1 DDIT3 NUDT2 CD81 BMP5 GALK1 RXRB GPD2 RHOA PSMD12 ACVR1 EMD MCM2 COPB1 SLC6A1 ASS1 ARSA BDNF GRB2 DR1 AKT1 FKBP3 DEFA1 CGA FEN1 PDHB NFIB H1-2 GPR18 ARF1 JUNB PSMD4 MNAT1 ERBB3 CEBPG PMCH GRIK2 TP53 GADD45A CDK2 CKB NDP NKX2-5 LMNA CNN1 GCDH LAMP2 HCLS1 FABP7 CENPA MAD2L1 SHMT2 OSM BTC ETF1 CASP2 FABP4 SCARB1 CANX ORC2 LCP2 RHOC ATP5PO SMAD4 NONO CA2 INPP1 RCC1 PDE4D MAOB RGR BAD RFX3 SKP1
Column: 41467_2019_11809_MOESM6_ESM.xlsx-all_data_for_26_assay_versions-Symbol_X; 41467_2019_11809_MOESM6_ESM.xlsx-N2H_raw_data_with_3_replicates-Symbol_X
Caption: Source Data

Genes (134): CRADD KHDC4 ARMC1 ARFIP2 NCBP2 DRAP1 WDR62 DDIT3 GMPPA NUP62CL MRPS25 GINS3 CASP9 UBLCP1 LSM3 DNAJA1 ZNF688 NOD1 PEX3 TSTD2 PPP3R1 NUDT4 DCTN6 NDFIP1 SLC22A15 NPC2 SLC39A14 ZBTB16 CKS1B SKP2 GTF2F2 C3orf38 ZBTB25 PEX16 MCCC1 RTL10 FANCG BOC MCM5 ARL6IP6 BCL2L1 VILL CRIPT UBE2G2 CTCF CWF19L1 CASP7 PCNA UBE2I PSEN2 KLHL6 MCM3 NECTIN2 TIRAP BTRC NQO2 RAD23A SEMA4G HBZ CSGALNACT2 SYCE1 STK25 GCG CXCL11 MUC7 WDR41 NRG1 DBN1 SF3A1 HGS NPDC1 STAC3 TP53 ZNF213 ZCCHC9 LMNB1 CASP3 BEST1 L3MBTL2 CGB5 PEX19 LMBR1L TM4SF4 EIF3E ARHGEF15 HPCAL4 HBB SLC35G2 MCM10 PTPRS BATF SMAD4 SNX21 MCMBP RB1 PHF21B ZNF350 MIIP VAV1 CLEC2D ARHGAP1 NCK1 UGGT2 PGAP2 GRAP2 RAN PDPK1 REM2 ZC3HC1 RIC3 ATAD2 LAT SALL2 HNRNPLL FOS PLXNA4 ORC4 RAB3IP HSP90AA1 ABCF3 NTF4 STX5 MAD1L1 GRB2 PPIL3 LSM2 NFE2L1 IGFBP4 PRRC2B RACK1 PEX11B FANCC DCP1A FAAP24
Column: 41467_2019_11809_MOESM6_ESM.xlsx-all_data_for_26_assay_versions-Symbol_Y; 41467_2019_11809_MOESM6_ESM.xlsx-N2H_raw_data_with_3_replicates-Symbol_Y
Caption: Source Data

Genes (44): CD2 S100A6 RAF1 AKT1 RET CCND3 PRKAR2A CXCL1 FGF1 PPP1R12B JAK3 GABRA2 NT5E HLA-DQB1 PDGFRB HNRNPM FABP5 HDAC1 RPA2 PFDN2 GRAP2 MAPK7 MX2 TNFSF10 NR3C1 CDKN1B GRB2 P2RY6 PML PPP1R1A HMGB1 ARHGAP1 B2M LGALS3 TRAF6 PTPN11 BAD CRK PTK2 MYBL2 CDKN1A S100A1 SMAD3 LCP2
Column: 41467_2019_11809_MOESM3_ESM.xlsx-Removed_v1_Pairs-Unnamed_2
Caption: We considered the possibility that the failure of the **1**  Supplementary Data 1

Genes (42): RAP1A ATOH7 CXCR2 CD58 RELA MAP2K5 PTK2 TEAD4 SMAD4 HLA-A RPA3 FGFR1 FRS2 HLA-C LAT TCL1A S100B ZNF440 PSTPIP2 SRC TNFRSF10B TNFSF10 RB1 VAV1 LGALS3BP TRIM26 CDK6 HLA-B ENOX1 PDGFRB ATP6V1D S100A7 EZR FGF18 TAB3 DENND6B BNIP2 CCNA1 PTPN11 SGK3 NUP37 ZKSCAN4
Column: 41467_2019_11809_MOESM3_ESM.xlsx-Removed_v1_Pairs-Unnamed_3
Caption: We considered the possibility that the failure of the **1**  Supplementary Data 1

Genes (50): ORC2 BAD HBA2 CASP2 HDAC1 PEX14 SKP1 CGA RAC1 AKT1 MAFG PPP3CA LCP2 CDK2 NR3C1 GADD45A BDNF TP53 ARF1 BAK1 MCM2 CBLB SMAD1 IGF2 PDE4D FANCA PSMD4 RHOA FEN1 GRB2 JUNB LMNA PEX19 HIF1A CEBPG MAD2L1 DR1 LSM3 RCC1 SMAD4 NF2 ATF3 XIAP IFIT1 GTF2F1 ERBB3 RIPK2 DDIT3 FABP5 NCBP1
Column: 41467_2019_11809_MOESM4_ESM.xlsx-PMIDs_for_each_hsPRS-v2_pair-Symbol_X
Caption: Second-generation hsPRS-v**2**  Supplementary Data 2

Genes (57): LSM2 PEX11B UBE2I TP53 NOD1 ORC4 FANCG CASP9 MCM10 CASP7 MCM3 ARFIP2 PDPK1 FOS VAV1 NCK1 LAT ARHGAP1 GRAP2 SMAD4 GTF2F2 CRADD RAD23A NFE2L1 DCP1A LMNB1 MAD1L1 PPP3R1 DRAP1 NTF4 CASP3 CKS1B PCNA BTRC MCM5 EIF3E PEX16 FANCC RB1 RACK1 BATF DDIT3 BCL2L1 NRG1 PEX19 RAN CGB5 ZBTB16 S100A7 HSP90AA1 NCBP2 HBB HGS GRB2 PEX3 SKP2 IGFBP4
Column: 41467_2019_11809_MOESM4_ESM.xlsx-PMIDs_for_each_hsPRS-v2_pair-Symbol_Y
Caption: Second-generation hsPRS-v**2**  Supplementary Data 2

Paper: PMC6715725
